Gene lists read by software from the paper's tables and supplementary files (Rummagene). Names were converted to human gene symbols, whatever the organism studied; row order is not kept.

Genes (18): AGTRAP, CDK4, E2F1, FOXO3, HDAC4, HES1, HMOX2, IRS2, ITGB4, JUNB, MAPKAPK3, MEF2D, PLIN2, POLR2I, PPP2R5B, PRR5, RASAL1, RPL18
Column: 41421_2024_747_MOESM1_ESM.pdf-139-ANAPC2_HYOU1

Genes (16): AGPAT2, AKT2, EGLN2, ERF, FKBP5, ID3, IRS1, KHSRP, LAMTOR1, LIFR, NAMPT, NTRK1, PPM1B, PSME1, SPTBN4, TUBB4B
Column: 41421_2024_747_MOESM1_ESM.pdf-140-C7_ST03-PTFAP_EIF2AK3

Genes (22): AGTRAP, AKT1, ANAPC11, CDK4, CEBPB, CSF1, DNAJA2, DUSP1, GRB10, HDAC4, HES1, IRS2, ITGB4, JUNB, MEF2D, MYO18A, NCBP1, PLIN2, PPP2R5B, PRDX2, RASAL1, RPL18
Column: 41421_2024_747_MOESM1_ESM.pdf-141-ANAPC2

Genes (15): DDIT4, E2F1, EEF1G, EXOSC5, FOXO3, FZR1, HDAC7, HMOX2, MAPKAPK3, POLR2I, POLR2L, PRR5, RPL10, RPLP2, RPS11
Column: 41421_2024_747_MOESM1_ESM.pdf-141-HYOU1

Genes (9): BATF3, CCND1, CD1C, CLEC10A, CLEC9A, FCER1A, IL18, WDFY4, XCR1
Column: 41421_2024_747_MOESM1_ESM.pdf-143-Unnamed_0

Genes (5): DDR1, ITGA11, ITGAV, ITGB1, TMPRSS6
Column: 41421_2024_747_MOESM1_ESM.pdf-144-Unnamed_0

Genes (16): ALB, APOB, ARID1A, ATRX, AXIN1, CPS1, CTNNB1, KEAP1, KMT2C, NBEA, PTEN, RB1, SMARCA2, TCHH, TP53, TSC2
Column: 41421_2024_747_MOESM2_ESM.xlsx-3_Recurrent_mutations-Gene

Genes (1223): A1BG, AADAT, AAMP, AAR2, AASS, ABAT, ABCB4, ABCC2, ABHD14B, ABLIM2, ABRACL, ACAA1, ACAA2, ACAD11, ACADS, ACAP1, ACAP2, ACAT1, ACAT2, ACBD4, ACO1, ACOT1, ACOX1, ACOX2, ACSF3, ACSL1, ACSM3, ACSS1, ACY1, ACY3, ACYP1, ADAMTSL3, ADAMTSL4, ADAMTSL5, ADCK1, ADD1, ADD3, ADGRA2, ADGRE5, ADGRF5, ADH1B, ADH1C, ADH4, ADH6, ADIRF, ADK, ADSS1, AEBP1, AFM, AGL, AGMO, AGPAT1, AGT, AGXT, AHNAK, AHSG, AHSP, AK1, AKAP12, AKR1B10, AKR1C2, AKR1C3, AKR1C4, AKR1D1, AKR7A2, AKR7A3, AKR7L, ALAD, ALCAM, ALDH5A1, ALDH6A1, ALDH8A1, ALDOB, ALG11, ALG5, ALPL, AMBP, AMDHD1, AMT, ANGPTL4, ANGPTL6, ANK1, ANK2, ANK3, ANKRD13A, ANP32B, ANPEP, ANTXR2, ANXA11, ANXA13, ANXA3, ANXA4, ANXA9, AOC3, AOX1, AP1G2, APBA1, APCS, APEH, APOA4, APOC1, APOE, APOH, APOL1, APPL1, ARAP1, ARG1, ARHGAP25, ARHGAP4, ARHGAP45, ARHGAP9, ARHGDIB, ARHGEF1, ARL1, ARL6IP1, ARL6IP5, ARNT, ARR3, ARRB1, ARSA, ARSL, ART4, ARVCF, ASB6, ASL, ASPA, ASPDH, ASPG, ASPN, ASS1, ATAD1, ATAT1, ATE1, ATM, ATP2A3, ATP5F1A, ATP5F1C, ATP5F1D, ATP5MF, ATP5PB, ATP5PO, ATRN, AZGP1, AZU1, B3GALT6, BAAT, BAG5, BAIAP2L1, BCAT1, BCKDHB, BDH1, BDH2, BHMT, BHMT2, BIN2, BKGD, BORCS7, BPGM, BRD2, BRI3BP, BSG, BTN3A3, C11orf96, C11orf98, C1QTNF5, C1R, C1RL, C1S, C1orf198, C2, C3, C4A, C4BPA, C4BPB, C4B_2, C5, C6, C8A, C8B, C8G, C9, CA1, CA2, CA3, CACNA2D1, CADM1, CALHM5, CAMK1, CAMK2B, CAMK2D, CAMP, CAP2, CAPN5, CARD11, CARD16, CARHSP1, CAT, CAVIN2, CBFB, CBL, CBR3, CBR4, CBX7, CCDC102A, CCDC25, CCDC80, CCDC9B, CCL19, CCL21, CCN2, CCPG1, CCS, CD14, CD247, CD276, CD37, CD38, CD3E, CD44, CD5, CD6, CD81, CD8A, CDC123, CDC42EP4, CDC50B, CDH13, CDH6, CDKN2C, CEACAM1, CELF2, CERS4, CES3, CFAP91, CFB, CFD, CFH, CFHR2, CFI, CHDH, CHI3L1, CHKA, CHL1, CHMP3, CHMP7, CHPF, CHRNA4, CHST13, CHST14, CHST4, CHST7, CKAP4, CKB, CLEC11A, CLEC3B, CLIC2, CLSTN1, CLYBL, CMA1, CMBL, CMTM6, CNRIP1, CNTN1, COL12A1, COL15A1, COL18A1, COL1A1, COL1A2, COL4A1, COL4A2, COL5A1, COL5A2, COL5A3, COL6A1, COL6A2, COL6A3, COL8A1, COLEC10, COLEC11, COLGALT1, COMMD1, COMMD8, COMP, COMTD1, COQ6, COQ9, CORO1A, COTL1, COX6A1, CP, CPA3, CPB2, CPM, CPN2, CPQ, CPS1, CPXM2, CRACD, CRIP2, CROCC, CROT, CRTAP, CRYAB, CRYBG1, CSPG4, CSRP2, CSTA, CTBP1, CTBP2, CTDP1, CTDSPL2, CTH, CTSA, CTSB, CTSG, CTSZ, CUL5, CUL7, CWC22, CWC25, CXCL12, CXXC1, CYB5R2, CYBRD1, CYFIP2, CYGB, CYLD, CYP1A2, CYP2A6, CYP2C8, CYP2C9, CYP2D6, CYP2E1, CYP2J2, CYP2U1, CYP4A11, CYP4F12, CYP4F2, CYP4V2, CYRIA, CYTH1, D2HGDH, DAO, DAXX, DBH, DBNL, DBT, DCK, DCLK1, DCPS, DCXR, DDAH1, DDAH2, DDT, DEFA4, DES, DGKA, DGKB, DGLUCY, DGUOK, DHCR24, DHRS1, DHRS4, DHTKD1, DHX35, DHX40, DIMT1, DIO1, DMD, DMTN, DNAJC16, DNAJC9, DNASE2, DNM1, DNPEP, DOCK10, DOCK2, DOK2, DPAGT1, DPP4, DPY19L3, DPYS, DPYSL2, DUSP22, DUSP23, EBI3, ECHDC2, ECHS1, ECI2, ECM1, ECM2, EFEMP1, EFHD1, EFNB1, EHBP1, EHD2, EHD3, EHHADH, EIF1, EIF4EBP1, ELANE, ELF1, ELMO1, ELN, EMID1, EMILIN1, EMILIN2, EMILIN3, EML1, ENDOD1, ENO2, ENPP2, EPB41L1, EPB41L2, EPB41L3, EPB42, EPDR1, EPHA3, EPHX2, EPM2AIP1, EPX, ERLIN1, ERLIN2, ESD, ESRRB, ETFDH, ETFRF1, EVA1B, EVL, EXOC1, EXOC3L4, EZR, F10, F12, F13A1, F13B, F2, F5, FABP1, FABP3, FAH, FAHD2A, FAM162A, FBLN1, FBLN2, FBN1, FBN2, FBP1, FBP2, FCGBP, FETUB, FGA, FGB, FGG, FGGY, FGL1, FKBP10, FKBP7, FKBP9, FMNL1, FMO3, FMO5, FMOD, FN1, FNBP1, FNDC3B, FOXO1, FSAF1, FSTL1, FTCD, FUCA2, FUOM, FXYD1, FYB1, FYCO1, GAA, GABARAPL1, GABARAPL2, GALT, GATM, GBA1, GC, GCAT, GCDH, GCHFR, GCKR, GDA, GEMIN5, GGH, GGT5, GIMAP1, GIMAP4, GIMAP5, GIMAP7, GIMAP8, GIT1, GLA, GLDC, GLMP, GLS2, GLUD1, GLUL, GLYAT, GLYATL1, GLYCTK, GMFG, GNA11, GNA14, GNAI1, GNAI2, GNAO1, GNAS, GNB2, GNB4, GNG12, GNG2, GNPAT, GNPNAT1, GOT1, GOT2, GPC6, GPD1, GPD1L, GPN1, GPRIN3, GPT, GPT2, GPX3, GPX8, GRAP2, GRHPR, GRTP1, GSTA1, GSTM2, GSTM3, GSTP1, GSTZ1, GTPBP10, GUCY1A1, GUCY1B1, GXYLT1, GYG1, GYG2, GZMK, H1-0, H1-10, H2BC1, HAAO, HABP2, HADH, HAO1, HAO2, HBA2, HBB, HBD, HBG1, HCLS1, HDAC5, HDAC6, HDDC2, HDGFL2, HDGFL3, HDHD2, HEBP1, HEPACAM, HIBCH, HKDC1, HLA-B, HLA-DOA, HM13, HMCN1, HMGA1, HMGB2, HMGB3, HMGCS2, HMGN1, HMGN4, HNRNPA0, HOGA1, HP, HP1BP3, HPD, HPGD, HPR, HPX, HRC, HRG, HSD17B2, HSD17B8, HSD3B7, HSPA12A, HSPA12B, HSPA2, HSPB6, HSPE1, HTATIP2, HTRA3, HYI, IDI1, IFI16, IFI30, IFNA5, IGFBP2, IGFBP4, IGFBP5, IGLL1, IKBIP, IL16, IL17REL, IL4I1, IMPDH1, INHBE, INPP1, INPP4A, INPP5K, IQGAP1, IRF2BPL, ISG20, ISYNA1, ITGA11, ITGA2B, ITGA7, ITGA9, ITGAL, ITGB4, ITIH1, ITIH2, ITIH4, ITIH5, IVD, JAGN1, KANK2, KAT7, KBTBD11, KCNAB2, KCTD12, KGD4, KIAA1191, KIRREL1, KLF13, KLHL36, KNG1, KRT18, KRT19, KRT7, KRT8, KRT85, KYAT3, LAD1, LAMA2, LAMA4, LAMA5, LAMB1, LAMB2, LAMC1, LAMC3, LBH, LBP, LBR, LCK, LCP1, LDB3, LDHB, LECT2, LEMD3, LGALS3BP, LHFPL2, LILRB5, LIPC, LLGL1, LMNB2, LOX, LOXL2, LPA, LPIN3, LRBA, LRCH4, LRG1, LSM7, LSM8, LSP1, LTBP2, LTBP3, LTF, LUC7L, LXN, LYZ, M6PR, MACROD1, MACROH2A2, MAGED2, MAMDC2, MAN2C1, MAOB, MAP3K4, MAPK13, MAPK3, MAPK8, MAT1A, MATN2, MAX, MBD2, MBLAC2, MBNL1, MDK, ME3, MECP2, MEGF6, MEST, METTL15, MFAP4, MFAP5, MFGE8, MGLL, MGMT, MICAL2, MICALL2, MIDEAS, MISP3, MLYCD, MME, MMP23B, MMRN1, MMUT, MPHOSPH8, MPO, MRGPRF, MRPL41, MSRA, MST1, MT-ATP6, MTA1, MTAP, MTARC2, MTHFD1, MTTP, MUSTN1, MXRA5, MYADM, MYH10, MYO18A, MYO1G, MYO3B, MYO5B, MYO7A, MZB1, NAAA, NADK2, NAGS, NAPRT, NAT8, NAXD, NCALD, NCAM1, NCK2, NCKIPSD, NDE1, NDRG2, NDUFA1, NDUFA11, NDUFA12, NDUFA3, NDUFS4, NEU1, NFASC, NFATC2, NFIA, NFIB, NFKB1, NFYB, NGFR, NHERF2, NHLRC2, NIBAN2, NID1, NID2, NIT2, NKIRAS1, NME3, NOL6, NOS3, NPNT, NR3C1, NRCAM, NRF1, NRIP2, NT5C, NTM, NUDT4, NUDT7, NUMA1, OAF, OCIAD2, OGDH, OLFM4, OLFML1, OLFML3, OPTN, ORM1, ORM2, OTC, OXCT1, P2RX4, P3H1, P3H3, P3H4, P4HA2, PACSIN3, PAG1, PAH, PALM, PALM3, PALMD, PAM16, PAMR1, PANK1, PAPLN, PARD6G, PARVA, PBLD, PCBD1, PCCA, PCCB, PCK1, PCK2, PCOLCE, PCSK6, PCSK9, PCTP, PDCD4, PDK2, PDLIM3, PDP1, PDS5B, PEBP1, PECR, PFKFB1, PFKM, PGAM1, PGGHG, PGLYRP2, PGM1, PGM5, PGRMC2, PHAX, PHGDH, PHIP, PHKA2, PHKG2, PHYHD1, PHYKPL, PI4K2B, PIBF1, PICK1, PID1, PIEZO1, PIGO, PIGR, PIK3AP1, PIK3CD, PIK3R1, PIP4K2A, PIPOX, PIR, PITHD1, PITPNM1, PKN1, PLAC9, PLCD1, PLD1, PLD3, PLEK, PLEKHA2, PLEKHF2, PLG, PLIN1, PLOD1, PLOD2, PLOD3, PLPBP, PLSCR1, PNMA8B, PNPLA7, POGLUT3, POLR1B, POMGNT1, PON3, POP7, POSTN, PPBP, PPP1R12B, PPP1R12C, PPP3CC, PPP3R1, PRAP1, PRDX2, PRELP, PRG2, PRKACB, PRKAR2B, PRKCD, PRKCH, PRKG1, PRKRA, PRNP, PROCR, PROS1, PROX1, PRPF38B, PRPS1, PRPS2, PRPSAP2, PRSS3, PRTN3, PRXL2B, PSAT1, PSIP1, PSMB10, PSPC1, PTER, PTGR3, PTK2B, PTMS, PTPN6, PTPRA, PTPRC, PTPRF, PTPRM, PTPRS, PTX3, PUDP, PURA, PXDN, PXK, PYGL, PYGM, PYGO2, QDPR, QPRT, QSOX1, RAB11FIP5, RAB3IL1, RAB8B, RABL6, RAC2, RARRES2, RASAL3, RASSF2, RAVER1, RBM42, RBP1, RBP4, RBP5, RBPMS, RCSD1, RDH16, RDH5, RECK, RETN, RGN, RGS10, RGS14, RIC1, RIDA, RILP, RNASE1, RNASE2, RNASE3, RNF170, RPL26L1, RPL38, RPL3L, RPS26, RPS4Y1, RPS6KA3, RRAD, RRAS, RRAS2, RSBN1, RSF1, RSU1, RTN4RL2, S100A12, S100A13, S100A4, SAA4, SAMHD1, SAP130, SARDH, SASH3, SASS6, SAT2, SBF2, SBSPON, SCOC, SCPEP1, SCRN1, SCRN2, SDC2, SDHA, SDSL, SEC11C, SEC14L4, SECISBP2L, SELENBP1, SELENOM, SEMA4G, SENP7, SEPTIN1, SEPTIN10, SEPTIN4, SEPTIN6, SEPTIN7, SEPTIN8, SERPINA1, SERPINA10, SERPINA12, SERPINA3, SERPINA4, SERPINA5, SERPINA6, SERPINA7, SERPINB9, SERPINC1, SERPIND1, SERPINE2, SERPINF1, SERPINF2, SERPING1, SERPINH1, SGCB, SGCD, SGCE, SGK2, SH2D1A, SH3BGRL3, SH3BP1, SH3GLB2, SH3KBP1, SHMT1, SHOC2, SHPK, SHROOM2, SIGIRR, SIN3A, SIT1, SLC12A2, SLC16A3, SLC19A3, SLC1A4, SLC22A1, SLC22A3, SLC25A25, SLC27A1, SLC27A2, SLC27A5, SLC2A1, SLC2A2, SLC2A9, SLC38A4, SLC44A2, SLC4A1, SLC4A4, SLC66A3, SLFN5, SMAD5, SMARCA2, SNCA, SNCG, SNTB2, SNU13, SOD3, SORBS1, SORBS3, SP110, SP2, SPAG7, SPARC, SPARCL1, SPART, SPHK2, SPON1, SPON2, SPTA1, SPTAN1, SPTB, SPTBN1, SRC, SRD5A2, SRPX, SRPX2, SRRM1, SRSF10, SRSF5, SRXN1, SSH3, ST6GAL1, STAT4, STAT5A, STAT5B, STAT6, STBD1, STEAP4, STING1, STK39, STK4, STOM, STON1, STRIP1, STX11, STXBP1, SUCLG1, SUCLG2, SULT1A1, SULT1E1, SUMO2, SUN1, SUN2, SUOX, SUSD2, SYDE1, SYK, SYNE3, SYNM, TACSTD2, TANGO2, TBC1D1, TBC1D10C, TBCK, TF, TFAM, TFB2M, TFRC, TGFB1, TGFB2, TGFB3, TGFBI, THAP11, THBD, THBS1, THBS2, THBS3, THEMIS, TIMP1, TIMP3, TIPE2, TKFC, TLCD4, TLE5, TLN2, TMEM135, TMEM176B, TMEM41A, TMEM43, TMEM82, TMOD1, TMT1A, TMT1B, TMX4, TNC, TNFAIP2, TNS1, TNS2, TNS3, TNXB, TPST1, TRAF3IP3, TRAM1, TRIOBP, TRIP6, TSC22D4, TSKU, TSLIG3B, TSPAN8, TSSC4, TTC33, TTC36, TTI1, TTPAL, TTR, TUBA1C, TUBA8, TUBB3, TUBB4A, TXNIP, TXNRD1, UFSP2, UGDH, UGP2, UGT1A1, UGT2B15, UGT2B7, UNC13D, UNC93B1, UPB1, UROC1, UROS, USP25, UTRN, UXT, VAMP2, VCAN, VNN1, VWA1, WAS, WDFY4, WDR37, WDR82, WIPF1, XDH, XPNPEP2, XPO7, YWHAZ, ZAP70, ZC3H7A, ZEB2, ZMYM3, ZMYND11, ZNF22, ZNF281, ZNF382, ZNF512, ZNF579
Column: 41421_2024_747_MOESM3_ESM.xlsx-4_DEG_Others_vs_LS-Gene_Symbol

Genes (99): ADAMTSL2, ADAMTSL5, AKR7L, ANGPTL6, ANK3, ANTXR1, AOC3, ARHGAP42, ART4, ASPN, ATXN1, BGN, BST1, C1orf198, CAV2, CAVIN3, CD109, CD81, CDC42EP5, CKB, CNN1, CNN3, CNTN4, COL14A1, COL16A1, COL1A2, COL4A1, COL5A2, CPXM2, CRYAB, CSRP1, CXCL12, DCN, DEPTOR, DMD, DPT, DTD2, EFEMP1, EPB41L1, EXOC6B, FBLN5, FHL1, FMOD, GNAO1, GPC4, GPC6, GSTM3, HGF, HMCN1, HSPB6, ITGA9, ITGB5, ITPKC, KREMEN2, LIMS2, LMCD1, LMOD1, LOXL1, LTBP1, LTBP2, LTBP4, MEGF6, MINK1, MXRA8, MYH10, MYL9, NEXN, NPNT, NT5C3B, OGN, OLFML1, OLFML3, PALM, PGM5, PLSCR4, PLXDC2, PODN, PRELP, RAD23A, RRAD, SCARF2, SEPTIN10, SGCB, SGCD, SH2B1, SOD3, SPON1, SRPX, SRSF3, SVEP1, SYNPO2, TAGLN, TINAGL1, TMA16, TMOD1, TPCN1, TPM1, TPM2, TTPAL
Column: 41421_2024_747_MOESM3_ESM.xlsx-5_Stromal_marker_genes-FR_specific_genes

Genes (40): AAR2, ABCA8, ABHD6, ACBD5, ALDOC, ATAT1, CADM1, CYP2J2, DHCR24, DPYSL5, DSP, ENO3, F5, FER, FGG, HINT3, HMGCL, HPR, HSD3B7, HTATIP2, IDI1, IGFBP2, KMO, KRT6A, LPCAT3, NUCKS1, OLFM4, PLG, PRAP1, PRSS3, PTPRF, SEPHS2, SH3BGRL2, SUMO2, TAT, TIMM9, TPD52L1, TPST1, TSKU, WDR24
Column: 41421_2024_747_MOESM3_ESM.xlsx-5_Stromal_marker_genes-TS_FR_specific_genes

Genes (442): ABRACL, ACSL4, ACSM1, ACSS1, ACTN2, ACYP1, AGTRAP, AIF1, ALG11, ALG12, ALOX5, ANKHD1, ANP32A, ANP32B, ANTXR2, ANXA1, ANXA11, ANXA4, AP1G2, AP3M1, APOBEC3G, APPL1, ARAP1, ARGLU1, ARHGAP25, ARHGAP4, ARHGAP45, ARHGAP9, ARHGDIB, ARHGEF2, ARL6IP5, ARL8A, ARPP19, ARR3, ARRB2, ATP1B3, ATP2A3, ATP6V1B2, ATP9A, ATRX, BCL10, BET1, BIN2, BNIP2, BOLA2B, BRD2, BRI3BP, CAD, CAPG, CASP1, CBFB, CBL, CC2D1B, CCDC9B, CD37, CD38, CD3E, CD5, CD6, CDK4, CELF2, CERT1, CHMP3, CHMP7, CLCN7, CLIC1, COMMD8, CORO1A, COTL1, CRYBG1, CSTB, CTDP1, CTDSPL2, CWC22, CWC25, CXorf38, CYBC1, CYLD, CYRIA, CYRIB, CYTH1, DAGLB, DCK, DCTD, DDX21, DGKA, DGKB, DNAJC9, DNASE1, DOCK10, DOCK11, DOCK2, DOK2, DPEP1, DVL3, EFHD2, EFNB1, EIF1, ELF1, ELMO2, ENY2, ETV6, EVL, EXOG, EZR, FABP3, FER1L5, FERMT3, FGL2, FIBP, FKBP11, FMNL1, FRMD8, FYB1, G6PD, GABARAPL1, GBP2, GBP4, GCC2, GEMIN5, GEMIN6, GIMAP1, GIMAP4, GIT1, GIT2, GM2A, GMFG, GNPDA1, GOLT1B, GPN1, GPNMB, GPRIN3, GPSM3, GPX7, GRAP2, GRB2, GTF2A1, GYG1, GZMK, H1-5, H3-7, HACD4, HDDC2, HDHD2, HECA, HEXB, HIKESHI, HK1, HKDC1, HLA-B, HLA-C, HLA-DQA2, HLA-DRA, HLA-E, HNRNPA0, HNRNPAB, HNRNPD, HPS5, HSPBAP1, IDUA, IFI16, IFIT1B, IGF2BP2, IL16, IL18, INPP4A, INTS10, INTS11, INTS14, IQGAP1, IRF2BPL, IRF5, ISG20, ITGAL, JPT1, KCNAB2, KCTD12, KIF2A, KLF13, KTI12, LAMP1, LBH, LBR, LCP1, LCP2, LDHB, LEMD3, LGALS3, LGALS9, LMNB2, LPXN, LRCH3, LRCH4, LRWD1, LSM1, LSM8, LSP1, LUC7L, LXN, LY75, LYSMD2, M6PR, MACROH2A2, MAGED1, MAN1C1, MAN2C1, MAP1A, MAP3K4, MAP7D1, MED12, MICAL1, MICALL2, MLKL, MPG, MPHOSPH10, MPHOSPH8, MRPL13, MRPL27, MRPL28, MRPL4, MTAP, MTHFD1L, MTMR2, MTMR9, MTR, MVP, MX1, MX2, MYO1G, MZB1, NBEAL2, NCLN, NDUFA1, NECTIN1, NF2, NFATC2, NFKB1, NFKB2, NME3, NOL6, NOL9, NOS3, NSUN4, NUDCD1, NUDT3, NUDT4, NUP58, NUTF2, OAS2, OAS3, OPTN, OSBPL8, OXCT1, PABPC4L, PALD1, PANK2, PARP14, PARP4, PCYT1A, PDCD4, PDP1, PEA15, PES1, PFKFB2, PGAM1, PGGHG, PGPEP1, PGR, PI4K2B, PIK3R2, PIP4K2A, PITPNB, PKN1, PLEK, PLEKHA2, PLSCR1, PML, POFUT2, POFUT4, POLR1B, POP7, PPA1, PPAT, PPIA, PPP1R18, PRG2, PRKACB, PRKCD, PRKRA, PROCR, PRPF19, PRPF38B, PRRC2B, PSMB10, PSMB9, PSTPIP1, PTBP1, PTPRC, PTPRE, PXDC1, PYGO2, RAB3IL1, RABEP2, RAC2, RASAL3, RASSF2, RAVER1, RBM3, RBM42, RBMX, RBPJ, RCL1, RCN3, RCSD1, REL, RFTN1, RGS10, RICTOR, RMND5A, RNF170, ROMO1, RPL13A, RPL38, RPS15A, RPS24, RPS27L, RPS4Y1, RPS6KB1, RSF1, S100A11, S100A4, SAMD9, SAMHD1, SASH3, SCOC, SEC11C, SELENOM, SELENOW, SENP7, SEPTIN1, SERPINH1, SF3B6, SFT2D2, SGTB, SH3BGRL3, SH3BP1, SH3KBP1, SH3PXD2B, SHOC2, SIT1, SLC12A9, SLC25A24, SLC25A6, SLC2A10, SLC35F6, SLC44A1, SLC4A7, SLC66A3, SLC9A6, SLFN5, SMAD5, SMN2, SPAG7, SRRM1, SRSF5, SSNA1, STAT4, STAT5A, STK11IP, STK17B, STK38L, STK39, STK4, STOM, STX11, STX16, STX7, SUFU, SUN2, SYK, TAOK1, TAP1, TASOR, TBC1D1, TBC1D10C, TBC1D2, TBK1, TCF25, TCIRG1, TEP1, TEX10, THAP11, THEM4, THEMIS, THEMIS2, THY1, TIPE2, TMED7, TMEM167A, TMSB10, TMSB4X, TMX4, TNS3, TRAPPC9, TRIM11, TRIM14, TRIM26, TSC22D4, TSPYL5, TUBA4B, TUBB, TUBGCP2, TYMP, TYROBP, UAP1L1, UBA7, UBAP2, UBE2Q1, UFSP2, UNC13D, UNC93B1, UQCC1, UQCRQ, USP25, USP9Y, UVRAG, UXT, VAV1, VIM, VKORC1L1, VSIR, WARS1, WDR18, WDR36, WDR37, WDR46, WDR82, YBX3, YWHAZ, ZAP70, ZMAT2, ZNF592
Column: 41421_2024_747_MOESM3_ESM.xlsx-5_Stromal_marker_genes-TS_FR-_specific_genes

Paper: PMC11772884 (part 1 of 4)
